Paper: PMC13546931
Gene lists read by software from the paper's tables and supplementary files (Rummagene). Names were converted to human gene symbols, whatever the organism studied; row order is not kept.

Column: mmc3.xlsx-PCa_vs_non-PCa-Unnamed_2
Genes (61): TASOR2 TPK1 ZBTB46 CDH10 MACROD2 PIGF IFIH1 SFI1 CCNB1IP1 UBE2W DCLK2 SNTG1 RNF216 GPATCH2 COLGALT2 AGAP1 SPAG9 DNAH14 CHODL SLC23A2 CSMD1 PCDH15 PKIB TAFA1 MFAP1 CDC42BPA DMXL2 PRDM6 CC2D2A VPS39 CLSTN2 ERC2 MARCHF1 RARB SULF2 CAMTA1 FER1L6 DNMT1 RBKS AP3B1 C5 RCAN1 HAUS4 TNC MTHFD2 HSD17B12 SYT2 ANGPT2 CCSER1 PPP4R3B ZNF624 PDLIM5 RBSN MALRD1 NRAS RANBP2 SLA ASIC2 PGAP1 DEPDC1B SAMSN1

Column: mmc3.xlsx-ISUP_GG_1_vs_non-PCa_and_GG1-Unnamed_2
Genes (30): MTHFD2 RANBP2 CCAR1 BBX VPS39 TASOR2 CAMTA1 DCLK2 FER1L6 NOS2 FARSB HAUS4 COA1 ANK3 SLIT1 MED4 PGAP1 CDH18 RARB ERC2 PDLIM5 PKD2 SAMSN1 C5 PCDH15 CSMD1 CDC27 ACVR1 ZNF664-RFLNA PRIM2
